Gene lists read by software from the paper's tables and supplementary files (Rummagene). Names were converted to human gene symbols, whatever the organism studied; row order is not kept.

Genes (136): ABCF3, ABHD17C, ADCY9, ADO, ADRB1, AGT, APOB, ARHGAP42, ARVCF, ATG7, ATP2B1, AXIN1, BAHCC1, BANK1, BCAS3, BCL7C, C1GALT1, CABCOCO1, CACNA1D, CACNB2, CASZ1, CCND2, CDK6, CDKAL1, CEP68, CFDP1, CHDH, CKB, CMIP, COL4A1, CSE1L, CSK, CYP11B2, CYTH1, DBH, DCUN1D5, DPEP1, EBF2, ENPEP, FBN2, FGD5, FGF9, FREM1, FTO, FUT2, GCKR, GIP, GMDS, GTF2B, GTF2I, GUCY1A1, HAUS8, HGFAC, HIPK2, HIVEP2, HMGCR, HNF1A, HNRNPA1L3, HOXB6, HOXC4, HPR, HRCT1, HSD17B12, HSPA4, INPP5A, INSR, JMY, JPH2, KCNK3, L2HGDH, LCORL, LFNG, LIMA1, LRP1B, LSP1, MACROD1, MAD1L1, MCF2L, MECOM, MRAS, MXD3, MYBPC3, NAA38, NAV1, NCALD, NDUFAF6, NEU2, NFKBIA, NGF, NOS3, NPC1, NPC1L1, NPNT, NPR1, NT5C2, OVOL1, PALM2AKAP2, PAX2, PDILT, PGPEP1, PLCB1, PLCD3, PLEKHG1, PLPPR2, PNKD, PPP2R1B, PRDM16, PRKAG2, PRKAG3, PRKCE, RORA, RPS6, RXFP2, SENP1, SIAH2, SIPA1L2, SORCS3, SVEP1, SWAP70, TERF2, THADA, TKT, TOMM40, UBXN2B, UNC13D, UPF3A, USP34, VEGFA, WNT2B, WNT9A, ZCCHC7, ZDHHC18, ZFP57, ZFPM2, ZNF268, ZNF831
Column: 12872_2023_3149_MOESM1_ESM.xlsx-Sheet1-Unnamed_16
Caption: of the European ancestry on genetic variants associated with CRP from Dehghan et al. [**1**]  Additional file 1: Mendelian randomisation analysis estimates from GWAS results from HF and selected phenotypes obtained with CRP

Paper: PMC9993577
